Source: Rummagene, which extracts columns of genes from supplementary tables. Genes are given as human symbols even where the study used another organism, and not in the table's order.

Genes (1255): AASS ACACA ACAD11 ACAD8 ACADM ACADSB ACLY ACOT9 ACTA1 ACTB ACTL6A ACTN1 ACTN4 ACTR10 ACTR1A ACTR1B ACTR5 ACTR8 ADAR ADD1 ADGRG7 ADNP AFG3L2 AGL AGO1 AGO2 AGPS AHCY AHNAK AIFM1 AIMP1 AIMP2 AKAP8 AKAP8L ALAS1 ALDH16A1 ALDH18A1 ALDH1B1 ALDH1L2 ALDH2 ALDH7A1 ALDH9A1 ALDOA ALYREF AMPD2 ANAPC1 ANAPC7 ANKRD28 ANXA11 ANXA2 ANXA7 AP1B1 AP2A1 AP2A2 AP2B1 AP2M1 AP3S1 APOBEC3C ARCN1 ARG1 ARHGDIA ARID1A ASAH1 ASB8 ASCC2 ASCC3 ASH2L ASPSCR1 ASS1 ATAD3A ATAD3B ATF1 ATF7IP ATP1A1 ATP2A2 ATP2B1 ATP5F1A ATP5F1B ATP5F1C ATP5MF ATP5MG ATP5PB ATP5PD ATP5PF ATP5PO ATP6V1A ATP6V1B2 ATXN10 AURKA AURKB AZGP1 BAG2 BAG3 BAG4 BAIAP2 BANF1 BAZ1B BCAS2 BCKDHA BCKDK BCL2L2-PABPN1 BCL7A BCL7C BIRC2 BLMH BLTP3A BLVRA BMP2K BPTF BRD2 BRD3 BRD4 BRME1 BRPF1 BSG BUB3 C11orf58 C1QBP CAD CALM2 CAMK2B CAMK2D CAMK2G CAND1 CAPN1 CAPNS1 CAPRIN1 CAPZA1 CAPZB CASP14 CAT CBR1 CBX1 CBX3 CBX4 CCAR1 CCAR2 CCDC86 CCDC93 CCNT1 CCT2 CCT3 CCT4 CCT5 CCT6A CCT7 CCT8 CD2BP2 CDC37 CDC5L CDK1 CDK9 CDKN2AIP CDSN CECR2 CENPF CEP131 CEP135 CEP55 CETN2 CHCHD3 CHD4 CHERP CHTOP CHUK CIRBP CIT CKAP4 CKAP5 CKB CKMT1B CLINT1 CLNS1A CLTA CLTB CLTC CLUH CMBL CMTR1 CNOT1 CNOT11 CNOT12 CNOT2 CNOT3 CNOT8 CNOT9 COLGALT1 COPA COPB1 COPB2 COPE COPG1 COPG2 COX4I1 COX6B1 CPD CPNE2 CPNE3 CPNE8 CPOX CPSF1 CPSF2 CPSF3 CPSF7 CRKL CRTAP CSE1L CSN1S1 CSNK1A1 CSNK1E CSNK2A1 CSNK2A2 CSNK2B CSTA CSTB CSTF1 CSTF2 CSTF2T CSTF3 CTAGE15 CTCF CTNNA1 CTPS1 CTSC CUL1 CUL3 CUL4A CXXC1 CYC1 CYFIP1 DAP3 DARS1 DAXX DAZAP1 DBT DCAF10 DCAF7 DCD DCP1A DCTN1 DCTN2 DCTN4 DCTPP1 DCXR DDB1 DDX1 DDX17 DDX21 DDX23 DDX28 DDX3X DDX41 DDX5 DDX6 DERA DHTKD1 DHX15 DHX16 DHX30 DHX36 DHX9 DIABLO DLD DLST DMAP1 DNAJA1 DNAJA2 DNAJA3 DNAJC10 DNAJC13 DPF1 DPF2 DPH1 DPH2 DPY30 DSC1 DSC3 DSG1 DSP DUSP14 DYNC1H1 DYNC1I2 DYNC1LI1 DYNC1LI2 DYNLL1 DYNLRB2 EBF3 ECH1 ECHDC1 ECI2 ECM1 ECSIT EDC4 EEA1 EEF1A1 EEF1A2 EEF1B2 EEF1D EEF1E1 EEF1G EEF2 EFTUD2 EHMT1 EIF3A EIF3B EIF3C EIF3D EIF3E EIF3F EIF3G EIF3H EIF3I EIF3K EIF3L EIF3M EIF4A1 EIF4A2 EIF4A3 EIF4G1 ELAVL1 ELOB ELP1 EMD EML4 ENAH ENGASE ENO1 EP300 EPB41L3 EPDR1 EPPK1 EPRS1 EPS15 EPS15L1 ERH ERLIN1 ERP29 EWSR1 FAM120A FAM120B FASN FBL FBRS FBRSL1 FBXO21 FBXO3 FECH FER FKBP10 FKBP4 FLAD1 FLG2 FLII FLNA FLNB FLYWCH1 FN3KRP FOXC1 FTH1 FUBP1 FUBP3 FUCA1 FUCA2 FUS FXR1 G3BP1 G3BP2 GAA GADD45GIP1 GAK GAN GANAB GAPDH GART GATAD2B GBA1 GBE1 GCA GCDH GCN1 GEMIN5 GGCT GIGYF2 GIT1 GLA GLS GLUD1 GLUL GNL3 GOLGA2 GPHN GPI GRAMD1A GRPEL1 GRWD1 GSE1 GSK3A GSK3B GSTP1 GTF2H3 GTF2I GTF3C1 GTF3C2 GTF3C3 GTF3C4 GTF3C5 GTPBP2 GYG1 GYS1 H1-0 H1-10 H1-2 H2AC11 H2AC18 H2AC6 H2AX H2AZ1 H2BC15 H2BC17 H2BC18 H2BC3 H3-3B H3C14 H3C7 H4C16 HADHB HAGH HAUS5 HAX1 HBB HCFC1 HDAC1 HDAC2 HDAC6 HEBP1 HEBP2 HINT1 HINT2 HMG20A HNRNPA0 HNRNPA1 HNRNPA2B1 HNRNPA3 HNRNPAB HNRNPC HNRNPD HNRNPDL HNRNPF HNRNPH1 HNRNPH2 HNRNPH3 HNRNPK HNRNPM HNRNPR HNRNPU HNRNPUL1 HNRNPUL2 HSD17B8 HSP90AA1 HSP90AB1 HSP90B1 HSPA1B HSPA1L HSPA2 HSPA4 HSPA4L HSPA6 HSPA8 HSPA9 HSPD1 HSPH1 HTRA2 HUWE1 IDH3B IGF2BP2 IGF2BP3 ILF2 ILF3 IMMT IMPDH1 IMPDH2 INA INCENP INO80C IPO5 ITCH ITSN1 JADE3 JUP KARS1 KAT6A KCTD12 KCTD15 KDM1A KHDC4 KHDRBS1 KHSRP KIF11 KIF5B KIF7 KLC4 KMT2B KPNA1 KPNA2 KPNA3 KPNA4 KPNA6 KPNB1 KTN1 LAMB1 LAMC1 LANCL1 LARP4 LARP4B LARS1 LAS1L LATS1 LBR LDHB LEO1 LGALS3 LGALS3BP LIPA LMAN1 LMNA LMNB1 LMNB2 LOC102724594 LRBA LRPPRC LSM14A LTF LYZ LZTS2 MACF1 MACROH2A1 MACROH2A2 MAD2L1 MAP1B MAP4K4 MAPK1 MAPK3 MAPK8 MAPK9 MARCKS MARK2 MARK3 MAT2A MAT2B MATR3 MBD3 MCCC2 MCM2 MCM3 MCM4 MCM5 MCM6 MCM7 MCRIP1 MCRIP2 MCRS1 MDC1 MDH2 MDN1 ME2 MEAF6 MED1 MIA3 MICAL1 MIF MIOS MKI67 MKRN2 MLST8 MMAB MORC4 MOV10 MPHOSPH8 MRE11 MRPL1 MRPL11 MRPL12 MRPL13 MRPL15 MRPL2 MRPL22 MRPL23 MRPL24 MRPL27 MRPL28 MRPL3 MRPL37 MRPL38 MRPL39 MRPL4 MRPL40 MRPL41 MRPL43 MRPL44 MRPL45 MRPL46 MRPL47 MRPL49 MRPL50 MRPL57 MRPL9 MRPS18B MRPS22 MRPS23 MRPS24 MRPS26 MRPS27 MRPS31 MRPS35 MRPS5 MRPS6 MRPS7 MRPS9 MSH2 MSH6 MSI1 MSI2 MTA1 MTA2 MTHFD1 MTMR1 MTREX MVB12B MYEF2 MYH10 MYH9 MYL12A MYL6 NAP1L1 NASP NCAPD2 NCAPH NCBP1 NCBP2 NCOA5 NCOR1 NCOR2 NDUFA12 NDUFA8 NDUFS1 NDUFS3 NDUFV2 NEDD4L NEDD8-MDP1 NEFH NEFL NEK1 NEK9 NENF NIPSNAP2 NKRF NKTR NKX2-5 NME1 NOL6 NOL9 NOLC1 NONO NOP56 NOP58 NPM1 NT5DC2 NUBP2 NUCLEOLIN NUDT21 NUFIP2 NUMA1 NUP107 NUP133 NUP155 NUP210 NUP214 NUP35 NUP50 NUP54 NUP62 NUP88 NUP93 NUP98 NXF1 NXN OAT OGDH OGFR OPA1 OSBPL3 OSBPL6 OTUD4 P3H1 P3H4 P4HA1 P4HA2 P4HB PA2G4 PABPC1 PABPC4 PAF1 PAICS PAIP2 PAK4 PAN3 PARP1 PARP2 PAXIP1 PC PCBP1 PCBP2 PCGF5 PCGF6 PCID2 PCMT1 PCNA PCNP PDCD11 PDCD2L PDCD6 PDCD6IP PDHA1 PDHB PDHX PDIA6 PDPK1 PDXK PECR PEF1 PEG10 PELP1 PFDN2 PFKL PFKP PFN2 PGAM5 PGK1 PGRMC1 PHB1 PHB2 PHF5A PHGDH PHIP PIK3C2A PIP PIP4K2A PIP4K2C PIP5K1A PKM PKP1 PKP2 PKP4 PLEC PLK1 PLOD1 PLOD2 PLOD3 PLRG1 PNKD POGZ POLD2 POLDIP2 POLR1A POLR2A POLR2B POLR2C POLR2D POLR2E POLR2G POLR2H POLR2I POLR3A POLR3H POLRMT PPIA PPIB PPP1CA PPP1CB PPP1CC PPP1R10 PPP1R12C PPP2CA PPP2R1A PPP2R2A PPP6R1 PPP6R3 PPT1 PRDX1 PRDX2 PRDX3 PRDX4 PRDX6 PRKAA1 PRKAB1 PRKAB2 PRKAG1 PRKAR1A PRKCSH PRKD1 PRKDC PRMT1 PRMT5 PRMT6 PRPF19 PRPF3 PRPF39 PRPF4 PRPF40A PRPF6 PRPF8 PRRC2A PRSS2 PRSS3 PSMA1 PSMA4 PSMA6 PSMA7 PSMB1 PSMB2 PSMB3 PSMB4 PSMB5 PSMB7 PSMC1 PSMC2 PSMC3 PSMC4 PSMC5 PSMC6 PSMD1 PSMD11 PSMD14 PSMD2 PSMD3 PSMD4 PSMD7 PSMD8 PSME3 PSPC1 PTBP1 PTBP3 PTCD3 PTGR3 PUF60 PUM1 PURA PYGB PYGL RACK1 RAD21 RAD23B RAD50 RAE1 RAI1 RALGAPB RALY RAMAC RANBP1 RANBP10 RANBP2 RANBP9 RANGAP1 RARS1 RAVER1 RBBP4 RBBP7 RBFOX2 RBM10 RBM14 RBM15 RBM15B RBM17 RBM25 RBM3 RBM39 RBM45 RBMS1 RBMX RCN2 RCOR1 REPS1 RFC2 RGPD1 RGPD8 RHOT2 RIF1 RING1 RIOK1 RIOK2 RIOX1 RNF40 RNF6 RPA1 RPL10 RPL10A RPL11 RPL12 RPL13 RPL14 RPL15 RPL17-C18orf32 RPL18 RPL18A RPL19 RPL21 RPL22 RPL23 RPL23A RPL24 RPL26 RPL27 RPL29 RPL3 RPL30 RPL31 RPL36 RPL4 RPL5 RPL6 RPL7 RPL7A RPL8 RPL9 RPLP0 RPLP1 RPLP2 RPN1 RPS10 RPS12 RPS13 RPS14 RPS16 RPS17 RPS18 RPS19 RPS2 RPS20 RPS21 RPS28 RPS3 RPS3A RPS4X RPS5 RPS6 RPS6KA1 RPS6KA2 RPS6KA3 RPS6KA5 RPS7 RPS8 RPSA RRBP1 RRM1 RRP1B RSF1 RSL1D1 RTCB RTRAF RUVBL1 RUVBL2 RYBP S100A7 S100A9 SAFB SAFB2 SARS2 SART3 SBF1 SBSN SCAF1 SCAF11 SCYL1 SDHA SDHB SEC13 SEC16A SEC23A SEC23B SEC24A SEC24B SEC24C SEC24D SEC31A SEH1L SENP3 SERBP1 SERPINB12 SERPINB8 SERPINH1 SETDB1 SF1 SF3A1 SF3A2 SF3A3 SF3B1 SF3B2 SF3B3 SF3B4 SF3B5 SF3B6 SFPQ SGPL1 SHMT2 SIN3A SKIC2 SKIC3 SKIC8 SKP1 SLC1A5 SLC25A1 SLC25A10 SLC25A11 SLC25A13 SLC25A3 SLC25A5 SLC25A6 SLK SLTM SMARCA1 SMARCA2 SMARCA5 SMARCB1 SMARCC1 SMARCC2 SMARCD1 SMARCD2 SMARCE1 SMC1A SMC2 SMC3 SMC4 SMCHD1 SMN2 SNRNP200 SNRNP40 SNRNP70 SNRPA SNRPA1 SNRPC SNRPD1 SNRPD2 SNRPD3 SNRPE SNRPG SNTB1 SORD SPIN1 SPINDOC SPTAN1 SPTB SPTBN1 SPTBN2 SPTLC1 SQSTM1 SRBD1 SRC SRCAP SREK1 SRI SRP68 SRPK1 SRRM2 SRRT SRSF1 SRSF11 SRSF2 SRSF3 SRSF7 SRSF9 SS18 SS18L1 SSB SSBP1 SSBP3 SSR3 SSR4 SSRP1 STATH STAU1 STIP1 STOML2 STRAP STRBP STRN4 STUB1 SUCLG1 SUCLG2 SUGP2 SUPT16H SUPT4H1 SUPT5H SYMPK SYNCRIP TAB1 TADA3 TAF15 TAF4 TAF6 TAF8 TAF9 TANK TAOK1 TAOK2 TARDBP TARS1 TBC1D10B TBK1 TCERG1 TCF20 TCOF1 TCP1 TENM3 TERF2IP TFG TFIP11 TFPT TGM1 TGM3 THOC1 THOC2 THOC5 THOC6 TIA1 TIAL1 TIMM13 TIMM23B TIMM50 TK1 TKT TLE3 TLE5 TLN1 TMEM165 TMEM209 TMPO TOP2A TP53 TP53BP1 TPI1 TPP1 TPR TRAF2 TRAP1 TRAPPC8 TRIM24 TRIM25 TRIM27 TRIM28 TRIOBP TRIP13 TSG101 TSLIG3A TSLIG3B TSSC4 TUBA1A TUBA1B TUBA1C TUBA8 TUBB TUBB2B TUBB3 TUBB4A TUBB4B TUBB6 TUBG1 TUFM TXLNA TXLNG TXN U2AF2 U2SURP UBA52 UBE2I UBR4 UBR5 UGGT1 ULK3 UMAD1 UQCRB UQCRC1 UQCRC2 URI1 USP15 USP39 USP7 USP9X UTRN VARS1 VARS2 VAT1 VCL VCP VDAC1 VIM VPS28 VPS33B VPS37C VWA8 WDCP WDR11 WDR18 WDR24 WDR26 WDR33 WDR59 WDR6 WDR76 WDR82 WDR91 WNK1 WRNIP1 XPC XPNPEP1 XRCC5 XRCC6 XRN1 XRN2 YBX1 YBX2 YBX3 YEATS4 YES1 YLPM1 YME1L1 YTHDC1 YTHDC2 YTHDF1 YTHDF2 YTHDF3 YWHAB YWHAE YWHAG YWHAZ ZC3H14 ZC3H18 ZC3H4 ZC3H6 ZC3H8 ZC3HAV1 ZCCHC8 ZFR ZFX ZMYND8 ZNF174 ZNF318 ZNF326 ZNF462 ZNF503 ZNF574 ZNF609 ZNF703 ZNF711 ZNRD2 ZW10
Column: pnas.2318601121.sd02.xlsx-B_SCAP-Column_ends_with

Genes (1933): AAAS AASS AATF ABCB10 ABCC1 ABCD3 ABCF1 ABCF2 ABHD14B ABT1 ACAA2 ACACA ACAD11 ACAD8 ACADM ACADSB ACAT1 ACBD3 ACIN1 ACLY ACO2 ACOT1 ACOT8 ACOT9 ACSL3 ACTA1 ACTA2 ACTB ACTL6A ACTN1 ACTN4 ACTR1A ACTR2 ACTR5 ACTR8 ADAMTS1 ADAMTS14 ADAR ADD1 ADGRG7 ADNP ADRM1 AFG2A AFG2B AFG3L2 AGK AGL AGO2 AGPAT2 AGPS AHCTF1 AHCY AHNAK AHR AHSA1 AHSG AIFM1 AIMP1 AIMP2 AKAP13 AKAP17A AKAP8 AKAP8L ALDH16A1 ALDH18A1 ALDH1B1 ALDH1L2 ALDH2 ALDH7A1 ALDH9A1 ALDOA ALG1 ALYREF ANAPC1 ANAPC7 ANK3 ANKHD1 ANKRD28 ANKRD52 ANP32A ANXA11 ANXA2 ANXA7 AP1B1 AP2A1 AP2B1 AP2M1 AP3B1 AP3D1 AP3M1 APOBEC3C ARAF ARCN1 ARF5 ARFGEF1 ARGLU1 ARHGDIA ARHGEF2 ARID1A ARID2 ARL1 ARL6IP4 ASAH1 ASB8 ASCC3 ASH2L ASNS ASPSCR1 ASS1 ATAD2 ATAD2B ATAD3A ATF1 ATG2B ATIC ATL1 ATL2 ATP13A1 ATP1A1 ATP1B1 ATP2A2 ATP2B1 ATP5F1A ATP5F1B ATP5F1C ATP5IF1 ATP5ME ATP5MF ATP5MG ATP5MK ATP5PB ATP5PD ATP5PF ATP5PO ATP6AP2 ATP6V1A ATP6V1B1 ATPAF1 ATXN10 ATXN2 AUP1 AURKA AURKB AZGP1 BABAM1 BACC1 BAG2 BAG3 BAG4 BAIAP2 BANF1 BASP1 BAZ1B BCKDHA BCKDK BCL11B BCL2L2-PABPN1 BCL7A BCL7C BCLAF1 BIRC2 BLMH BLTP3A BLVRA BMP2K BOP1 BPTF BRD2 BRD3 BRD4 BRD7 BRME1 BRPF1 BSG BTAF1 BTF3 BTF3L4 BUB3 C11orf58 C17orf75 C1QBP C1orf198 C1orf35 C8orf33 CABIN1 CACTIN CAD CALM2 CALR CALU CAMK2B CAMK2D CAMK2G CAND1 CAND2 CANX CAPN1 CAPN2 CAPNS1 CAPRIN1 CAPZA1 CAPZB CARMIL1 CASP14 CAT CBR1 CBX1 CBX3 CBX4 CBX5 CCAR1 CCAR2 CCDC107 CCDC47 CCDC71 CCDC86 CCDC97 CCDC9B CCNK CCNL2 CCNT1 CCP110 CCT2 CCT3 CCT4 CCT5 CCT6A CCT7 CCT8 CD2BP2 CDC20 CDC37 CDC42EP1 CDC45 CDC5L CDC73 CDK1 CDK11B CDK12 CDK5RAP1 CDK9 CDS2 CDSN CDV3 CECR2 CENPV CEP131 CEP135 CEP170 CEP250 CEP55 CEPT1 CETN2 CHAF1B CHCHD2 CHCHD3 CHCHD4 CHCHD6 CHD4 CHERP CHP1 CHTOP CHUK CIAO1 CIAO2B CIRBP CISD1 CIT CKAP2 CKAP4 CKB CKMT1B CLASRP CLCN7 CLINT1 CLN6 CLNS1A CLPTM1 CLPX CLTA CLTB CLTC CLTCL1 CLUH CMBL CMTR1 CNBP CNDP2 CNOT1 CNOT12 CNOT2 CNOT3 CNOT9 COL1A1 COL1A2 COL4A2 COL4A5 COPA COPB1 COPB2 COPE COPG1 COPG2 COQ5 COQ8A COQ8B COX20 COX4I1 COX6B1 CPD CPNE2 CPNE3 CPOX CPSF1 CPSF2 CPSF3 CPSF4 CPSF6 CPSF7 CRKL CROCC CRTAP CS CSE1L CSN1S1 CSNK1A1 CSNK1E CSNK2A1 CSNK2A2 CSNK2B CSTA CSTB CSTF1 CSTF2 CSTF2T CSTF3 CTBP1 CTCF CTPS1 CTPS2 CTSC CTSD CUL1 CUL3 CUL4A CUTA CWC15 CXXC1 CYC1 CYFIP1 DAP3 DARS1 DAZAP1 DBNL DBT DCAF10 DCAF7 DCD DCP1A DCTN1 DCTN2 DCTN4 DCTPP1 DCXR DDB1 DDOST DDX1 DDX11 DDX17 DDX20 DDX21 DDX23 DDX24 DDX28 DDX39B DDX3X DDX41 DDX42 DDX46 DDX5 DDX54 DDX6 DEK DERA DERL2 DHCR7 DHRS7B DHTKD1 DHX15 DHX16 DHX30 DHX36 DHX40 DHX9 DIMT1 DLD DLST DMAP1 DNAJA1 DNAJA2 DNAJA3 DNAJB1 DNAJB2 DNAJB6 DNAJC10 DNAJC13 DNM2 DPF1 DPF2 DPH1 DPH2 DPM1 DPY30 DPYSL3 DRG1 DSC1 DSC3 DSG1 DSG2 DSP DST DTD1 DTL DUSP14 DUT DYNC1H1 DYNC1I2 DYNC1LI1 DYNC1LI2 DYNLL1 DYNLRB2 EARS2 EBF3 ECH1 ECHDC1 ECHS1 ECI1 ECI2 ECM1 ECPAS ECSIT EDC4 EDEM3 EEA1 EEF1A1 EEF1B2 EEF1D EEF1E1 EEF1G EEF2 EFHC2 EFTUD2 EGFL7 EHD1 EHD3 EHMT1 EHMT2 EIF1AY EIF2B3 EIF2B4 EIF2S3B EIF3A EIF3B EIF3C EIF3D EIF3E EIF3F EIF3G EIF3H EIF3I EIF3K EIF3L EIF3M EIF4A1 EIF4A2 EIF4A3 EIF4B EIF4EBP1 EIF4G1 EIF4H EIF5A ELAVL1 ELOB ELOC ELOF1 ELP1 EMD EML4 ENGASE ENO1 EP300 EP400 EPB41L3 EPCAM EPDR1 EPPK1 EPRS1 EPS15L1 ERAP1 ERBIN ERCC2 ERGIC1 ERGIC2 ERGIC3 ERH ERLIN1 ERLIN2 ERP29 ESD ESYT1 ETF1 ETFA EWSR1 EXOC1 EXOC2 EXOC3 EXOC7 EXOC8 EZR FADS2 FAF2 FAM120A FAM120B FAM133B FAM193A FANCD2 FAR1 FARP1 FASN FASTKD5 FBL FBLN1 FBN1 FBN2 FBRSL1 FBXO21 FBXO3 FECH FER FHL1 FHL3 FKBP10 FKBP4 FKBP8 FLAD1 FLG2 FLII FLNA FLNB FLYWCH1 FMR1 FN3KRP FOXC1 FOXK2 FRG1 FSCN1 FTSJ1 FTSJ3 FUBP1 FUBP3 FUCA2 FUS FXR1 FXR2 G3BP1 G3BP2 GAA GADD45GIP1 GAN GANAB GAPDH GARRE1 GART GATAD2B GATD3 GBF1 GCA GCAT GCC2 GCDH GCN1 GDI2 GEMIN2 GEMIN4 GEMIN5 GFPT1 GGCT GGCX GIGYF2 GIT1 GK GLA GLO1 GLS GLT8D1 GLUD1 GLUL GNAS GNL1 GNL2 GNL3 GOLGA2 GOLGB1 GOT2 GPATCH8 GPC4 GPHN GPI GPKOW GPR107 GRAMD1A GRN GRWD1 GSE1 GSK3A GSK3B GSR GSTO1 GSTP1 GTF2I GTF3C2 GTPBP2 GTPBP4 GXYLT1 GYG1 GYS1 H1-0 H1-10 H1-2 H2AC11 H2AC18 H2AC6 H2AX H2AZ1 H2BC15 H2BC17 H2BC18 H2BC3 H3-3B H3C14 H3C7 H4C16 HACD3 HACL2 HADHA HADHB HAGH HAUS5 HAX1 HBB HCFC1 HDAC1 HDAC2 HDAC6 HDGF HEBP1 HEBP2 HELLS HERC2 HERC5 HEXB HEXIM1 HIGD1A HINT1 HINT2 HJURP HK1 HLA-B HLA-C HLTF HM13 HMG20A HMGA1 HMGA2 HMGB2 HMGN2 HNRNPA0 HNRNPA1 HNRNPA2B1 HNRNPA3 HNRNPAB HNRNPC HNRNPD HNRNPDL HNRNPF HNRNPH1 HNRNPH2 HNRNPH3 HNRNPK HNRNPM HNRNPR HNRNPU HNRNPUL1 HNRNPUL2 HOXD13 HPRT1 HSD17B10 HSD17B12 HSD17B4 HSP90AA1 HSP90AB1 HSP90B1 HSPA1B HSPA1L HSPA2 HSPA4 HSPA4L HSPA6 HSPA8 HSPA9 HSPD1 HSPE1 HSPH1 HTRA2 HUS1 HUWE1 IARS2 ICMT IDH2 IDH3A IDH3B IFT27 IGF2BP1 IGF2BP2 IGF2BP3 IGLL5 IK ILF2 ILF3 IMMT IMPDH1 IMPDH2 INCENP INO80C INO80E INTS3 INTS7 IPO4 IPO5 IPO9 IQSEC1 IRAK1 ISYNA1 ITCH ITSN1 JADE3 JAK1 JPT1 JUP KARS1 KAT6A KAT7 KCMF1 KCTD12 KCTD15 KDM1A KDM6B KGD4 KHDRBS1 KHSRP KIF11 KIF5A KIF7 KMT2B KMT2D KPNA1 KPNA2 KPNA3 KPNA4 KPNA6 KPNB1 KRI1 KTN1 L2HGDH LAGE3 LAMB2 LAMC1 LANCL1 LARP4 LARP4B LARS1 LAS1L LATS1 LBR LDHA LDHB LEO1 LGALS3 LGALS3BP LGMN LIMA1 LIPA LMAN1 LMF2 LMNA LMNB1 LMNB2 LNPK LOC102724594 LPCAT1 LPXN LRBA LRFN1 LRP4 LRP6 LRPPRC LRRC42 LRRC47 LRRFIP1 LSG1 LSM14A LTA4H LTF LTV1 LUC7L LUC7L2 LUC7L3 LYPLAL1 LYZ LZTS2 MACF1 MACROH2A1 MACROH2A2 MAGED2 MAP1B MAP1S MAP2K3 MAP2K5 MAP3K20 MAP4K4 MAP7D1 MAPK1 MAPK3 MAPK8 MAPK9 MARCKS MARCKSL1 MARK2 MARK3 MAT2A MAT2B MATR3 MAX MBD2 MBD3 MCCC2 MCM2 MCM3 MCM4 MCM5 MCM6 MCM7 MCMBP MCRIP1 MCRS1 MCU MDC1 MDH1 MDH2 MDN1 ME2 MEAF6 MED1 MED16 METTL13 MFAP1 MGST3 MIA3 MICOS13 MIF MIOS MKI67 MKRN2 MLF2 MLH1 MLLT11 MLST8 MMAB MMP24OS MMS19 MOCS3 MORC4 MOV10 MPHOSPH8 MPI MRGBP MRPL1 MRPL10 MRPL11 MRPL12 MRPL13 MRPL15 MRPL16 MRPL2 MRPL22 MRPL23 MRPL24 MRPL27 MRPL28 MRPL3 MRPL32 MRPL37 MRPL38 MRPL4 MRPL40 MRPL41 MRPL42 MRPL43 MRPL45 MRPL46 MRPL47 MRPL49 MRPL52 MRPL54 MRPL57 MRPL58 MRPL9 MRPS11 MRPS17 MRPS18A MRPS18B MRPS18C MRPS22 MRPS23 MRPS24 MRPS25 MRPS26 MRPS27 MRPS30 MRPS31 MRPS35 MRPS5 MRPS6 MRPS7 MRPS9 MSH2 MSH6 MSI1 MSI2 MT-CO2 MT-CO3 MTA1 MTA2 MTCH1 MTCL2 MTFR1L MTHFD1 MTMR1 MTPAP MTR MTREX MVB12B MYBBP1A MYEF2 MYH10 MYH9 MYL12A MYL6 MYO19 MYO1B MYO1C MYO1E NAA10 NACA NAMPT NAP1L1 NARS1 NASP NCAPD2 NCAPH NCBP1 NCBP2 NCLN NCOA5 NCOR1 NCOR2 NDUFA10 NDUFA11 NDUFA12 NDUFA13 NDUFA5 NDUFA7 NDUFA8 NDUFA9 NDUFB10 NDUFS1 NDUFS3 NDUFS6 NDUFS8 NDUFV1 NDUFV2 NDUFV3 NEDD4L NEFH NEFL NEK1 NEK9 NELFE NENF NEU1 NFXL1 NHP2 NID1 NIFK NIPBL NIPSNAP1 NIPSNAP2 NKAP NKAPD1 NKRF NKTR NKX2-5 NME1 NME1-NME2 NME3 NME4 NNT NOC3L NOL6 NOLC1 NOMO2 NONO NOP2 NOP56 NOP58 NPEPPS NPM1 NR1H3 NSA2 NSF NSRP1 NSUN2 NT5DC2 NTPCR NUBP2 NUBPL NUCKS1 NUCLEOLIN NUDC NUDT19 NUDT21 NUDT5 NUFIP2 NUMA1 NUP107 NUP133 NUP155 NUP160 NUP188 NUP205 NUP210 NUP214 NUP35 NUP50 NUP54 NUP62 NUP85 NUP88 NUP93 NUP98 NXF1 OAT OGDH OGT OPA1 OSBPL3 OSBPL6 OSTC OTUD4 OXSR1 P3H1 P3H4 P4HA1 P4HA2 P4HB PA2G4 PAAF1 PABIR2 PABPC1 PABPC4 PAF1 PAICS PAIP2 PAK4 PAM PANK4 PARK7 PARL PARP1 PARP2 PASK PAXBP1 PAXIP1 PBRM1 PCBP1 PCBP2 PCGF6 PCID2 PCK2 PCMT1 PCNA PCNP PCSK6 PDCD11 PDCD2L PDCD5 PDCD6 PDCD6IP PDHA1 PDHB PDHX PDIA3 PDIA6 PDK1 PDK3 PDLIM1 PDPK1 PDS5A PDS5B PDXDC1 PDXK PEBP1 PECR PEF1 PEG10 PELP1 PEPD PES1 PEX1 PEX6 PFAS PFDN2 PFKL PFKM PFKP PFN2 PGAM1 PGAM5 PGD PGK1 PGRMC1 PGRMC2 PHAX PHB1 PHB2 PHF10 PHF5A PHF6 PHGDH PHIP PHKA1 PI4KA PIGK PIK3C2A PIK3R4 PIP PIP4K2A PIP5K1A PITRM1 PKM PKP1 PKP2 PKP4 PLBD2 PLCD3 PLD3 PLEC PLG PLK1 PLOD1 PLOD2 PLOD3 PLP2 PLPP6 PLRG1 PLS3 PNKD PNN PNO1 PNP POGZ POLA1 POLD1 POLD2 POLD3 POLDIP2 POLDIP3 POLE POLE2 POLR1C POLR2A POLR2B POLR2C POLR2D POLR2E POLR2G POLR2H POLR2I POLR3A POLR3H POLRMT POM121C PPA1 PPAN-P2RY11 PPHLN1 PPIA PPIB PPIG PPIL3 PPIL4 PPM1G PPME1 PPP1CA PPP1CB PPP1R12C PPP1R3D PPP2CB PPP2R1A PPP2R2A PPP3CA PPP3CB PPP5C PPP6C PPP6R1 PPP6R3 PPT1 PQBP1 PRDX1 PRDX2 PRDX3 PRDX4 PRDX6 PREP PRKAA1 PRKAB1 PRKAG1 PRKAR2A PRKCA PRKCSH PRKD1 PRKD2 PRKDC PRMT1 PRMT5 PRMT6 PRP4K PRPF19 PRPF3 PRPF4 PRPF40A PRPF6 PRPF8 PRPS2 PRPSAP1 PRRC2A PRSS2 PRSS3 PSAP PSAT1 PSIP1 PSMA2 PSMA3 PSMA5 PSMA6 PSMA7 PSMB1 PSMB2 PSMB3 PSMB4 PSMB7 PSMC1 PSMC2 PSMC3 PSMC4 PSMC5 PSMC6 PSMD1 PSMD10 PSMD11 PSMD14 PSMD2 PSMD3 PSMD4 PSMD7 PSMD8 PSMD9 PSPC1 PTBP1 PTBP3 PTCD3 PTDSS1 PTGES3 PTGR3 PTMA PTPMT1 PUF60 PUM1 PURA PYCR3 PYGB PYGL QTRT2 RAB1B RAB2B RAB32 RAB5C RACK1 RAD21 RAD23A RAD23B RAD50 RAE1 RAF1 RAI1 RAMAC RAN RANBP1 RANBP10 RANBP2 RANBP9 RANGAP1 RAP2C RARS1 RARS2 RAVER1 RBBP4 RBBP6 RBBP7 RBFOX2 RBM10 RBM14 RBM15 RBM15B RBM17 RBM25 RBM26 RBM28 RBM3 RBM34 RBM39 RBM45 RBM7 RBM8A RBMS1 RBMX RCC2 RCN1 RCN2 RCOR1 RDX REPS1 RFC1 RFC2 RFC4 RFC5 RGPD8 RHEB RHOA RHOT1 RHOT2 RIC8A RICTOR RIF1 RING1 RINT1 RIOK1 RIOK2 RIOK3 RIOX1 RIOX2 RLF RMDN3 RNF213 RNF40 RNF41 RNF6 RNPS1 RO60 RP9 RPA1 RPAP1 RPL10 RPL10A RPL11 RPL12 RPL13 RPL13A RPL14 RPL15 RPL17-C18orf32 RPL18 RPL18A RPL19 RPL21 RPL22 RPL23 RPL23A RPL24 RPL26 RPL27 RPL27A RPL28 RPL29 RPL3 RPL30 RPL31 RPL32 RPL36AL RPL37A RPL38 RPL4 RPL5 RPL6 RPL7 RPL7A RPL8 RPL9 RPLP0 RPLP1 RPLP2 RPN1 RPN2 RPS10 RPS11 RPS12 RPS13 RPS14 RPS15 RPS15A RPS16 RPS17 RPS18 RPS19 RPS2 RPS20 RPS23 RPS24 RPS25 RPS26 RPS27 RPS27A RPS28 RPS3 RPS3A RPS4X RPS5 RPS6 RPS6KA1 RPS6KA2 RPS6KA3 RPS6KA5 RPS7 RPS8 RPS9 RPSA RPTOR RRBP1 RRM1 RRM2 RRP15 RRP1B RRP8 RSF1 RSL1D1 RSRC1 RSRC2 RSU1 RTCA RTCB RTRAF RUVBL1 RUVBL2 RYBP S100A7 S100A9 SAE1 SAFB SAFB2 SAMD1 SAMHD1 SAMM50 SAP18 SARNP SARS2 SART1 SART3 SBF1 SBSN SCAF1 SCAF11 SCAMP3 SCML1 SCO2 SCYL1 SDF4 SDHA SDHB SEC13 SEC16A SEC22B SEC23A SEC23B SEC24A SEC24B SEC24C SEC24D SEC31A SEC61A1 SEC63 SEH1L SELENOH SENP3 SERBP1 SERPINB12 SERPINB8 SERPINH1 SETDB1 SETSIP SF1 SF3A1 SF3A2 SF3A3 SF3B1 SF3B2 SF3B3 SF3B4 SF3B5 SF3B6 SFPQ SFXN1 SFXN2 SFXN4 SGPL1 SGSM1 SHMT2 SIRT1 SKIC2 SKIC3 SKIC8 SKP1 SLC12A2 SLC16A1 SLC16A10 SLC1A3 SLC1A5 SLC25A1 SLC25A10 SLC25A11 SLC25A12 SLC25A13 SLC25A19 SLC25A21 SLC25A3 SLC25A36 SLC25A4 SLC25A5 SLC25A6 SLC35F6 SLC38A2 SLC7A5 SLFN11 SLIRP SLK SLTM SLU7 SLX9 SMARCA2 SMARCA5 SMARCB1 SMARCC1 SMARCC2 SMARCD1 SMARCD2 SMARCE1 SMC1A SMC2 SMC3 SMC4 SMCHD1 SMG7 SMG9 SMN2 SMPD4 SND1 SNRNP200 SNRNP27 SNRNP40 SNRNP70 SNRPA SNRPA1 SNRPC SNRPD1 SNRPD2 SNRPD3 SNRPE SNRPF SNRPG SNW1 SON SORD SPAG9 SPC24 SPEN SPIN1 SPIN2B SPIN3 SPIN4 SPINDOC SPINT2 SPOUT1 SPTAN1 SPTB SPTBN1 SPTBN2 SPTLC1 SPTLC2 SPTY2D1 SQOR SQSTM1 SRBD1 SRC SRCAP SREK1 SREK1IP1 SRI SRM SRP14 SRP19 SRP68 SRPK1 SRRM1 SRRM2 SRRT SRSF1 SRSF11 SRSF2 SRSF3 SRSF4 SRSF5 SRSF6 SRSF7 SRSF9 SS18 SS18L1 SSB SSBP1 SSBP3 SSR1 SSR3 SSR4 SSRP1 ST13 STAU1 STEEP1 STIP1 STK4 STMN1 STOML2 STRAP STRBP STRN4 STT3A STT3B STUB1 SUB1 SUCLA2 SUCLG1 SUCLG2 SUGP1 SUGP2 SUMO4 SUPT16H SUPT4H1 SUPT5H SUPT6H SYMPK SYNCRIP TAF1 TAF10 TAF15 TAF4 TAF6 TAF8 TAF9 TAGLN2 TAMM41 TANK TAOK1 TAOK2 TAP1 TARDBP TARS1 TARS2 TARS3 TBC1D10B TBC1D5 TBC1D9B TBCD TBK1 TBL3 TCF20 TCOF1 TCP1 TELO2 TENM3 TERF2IP TFAM TFG TFIP11 TFPT TGM1 TGM3 THOC1 THOC2 THOC5 THOC6 THRAP3 THSD4 THTPA TIA1 TIAL1 TIMM13 TIMM23B TIMM29 TIMM44 TIMM50 TIMM8A TIMMDC1 TK1 TKT TLE3 TLE5 TLN1 TM9SF2 TM9SF3 TMA16 TMCO1 TMED10 TMEM126A TMEM165 TMEM209 TMEM33 TMPO TNPO1 TOM1 TOMM20 TOMM22 TONSL TOP1 TOP2A TOR1AIP1 TOR1AIP2 TP53 TP53BP1 TPI1 TPM3 TPP1 TPR TRA2A TRA2B TRABD TRAF2 TRAFD1 TRAP1 TRAPPC8 TRIM24 TRIM25 TRIM27 TRIM28 TRIP13 TRMT10C TRMT1L TRMT2A TRMT44 TRRAP TSEN54 TSFM TSG101 TSLIG3A TSLIG3B TSPYL1 TSR1 TSSC4 TTC27 TUBA1A TUBA1B TUBA1C TUBA8 TUBAL3 TUBB TUBB2A TUBB2B TUBB3 TUBB4A TUBB4B TUBB6 TUBG1 TUBGCP2 TUBGCP3 TUFM TXLNA TXLNG TXN TXNDC5 TXNRD1 TYSND1 U2AF2 U2SURP UBA1 UBA2 UBAP2 UBE2G2 UBE2I UBE2S UBE3C UBN1 UBQLN2 UBR4 UBR5 UCK2 UCKL1 UFL1 UGDH UGGT1 ULK3 UMAD1 UMPS UNC45A UPF1 UQCC3 UQCRB UQCRC1 UQCRC2 UQCRFS1 UQCRH UQCRQ URI1 USP15 USP30 USP39 USP7 USP9X UTP18 UTP25 UTRN UTY VARS1 VAT1 VCL VCP VDAC2 VDAC3 VIM VMP1 VPS37C VPS4A VPS51 VPS53 VWA8 WAPL WBP11 WDR11 WDR18 WDR33 WDR41 WDR6 WDR62 WDR76 WDR77 WDR81 WDR82 WDR91 WNK1 WRNIP1 WTAP WWP2 XPC XPNPEP1 XPO1 XPO5 XPO7 XPOT XPR1 XRCC5 XRCC6 XRN1 XRN2 YARS1 YBX1 YBX2 YBX3 YEATS4 YES1 YLPM1 YME1L1 YTHDC1 YTHDC2 YTHDF1 YTHDF2 YTHDF3 YWHAB YWHAE YWHAG YWHAQ YWHAZ ZC3H14 ZC3H18 ZC3H4 ZC3H6 ZC3H8 ZC3HAV1 ZCCHC17 ZCCHC8 ZFR ZFX ZMYND8 ZNF107 ZNF326 ZNF428 ZNF462 ZNF503 ZNF512 ZNF574 ZNF609 ZNF672 ZNF703 ZNF711 ZNF768 ZNG1E ZNHIT2 ZRANB2 ZSWIM3 ZW10
Column: pnas.2318601121.sd02.xlsx-C_Halo-WDR76_inKO-Column_ends_with

Genes (6): H3-3B H3C14 H3C7 SPIN1 SPINDOC WDR76
Column: pnas.2318601121.sd02.xlsx-D_SPIN1-complexes_SCAP-compare-NCBI_Gene

Genes (155): ACADSB ADAR ALDH9A1 ANXA11 ANXA2 ANXA7 BCKDK CAMK2D CBX1 CCT2 CCT3 CCT4 CCT5 CCT6A CCT7 CCT8 CDK9 CKMT1B CPNE2 CPNE3 CPSF1 CPSF2 CRKL CSTF1 CSTF3 DAZAP1 DCD DCXR DDB1 DDX1 DDX17 DDX5 DDX6 DHX36 DHX9 DNAJC10 DSG1 DSP ECH1 ECI2 EEF1B2 EEF1G ELAVL1 EWSR1 FASN FECH FUBP1 FUS GAN GEMIN5 GRWD1 H2AC11 H2AC18 H2AC6 H2AX H2AZ1 H2BC15 H2BC18 H2BC3 H3-3B H3C14 H3C7 H4C16 HNRNPA0 HNRNPA1 HNRNPA2B1 HNRNPA3 HNRNPAB HNRNPC HNRNPD HNRNPDL HNRNPH1 HNRNPH2 HNRNPR HNRNPU HNRNPUL1 HSPA4 HSPA8 ILF2 ILF3 JUP KHSRP KPNA1 KPNA2 KPNA3 KPNA4 KPNA6 MACROH2A1 MACROH2A2 MAPK1 MAPK3 MAPK9 MCM3 MCM5 MORC4 NONO NXF1 PAICS PARP1 PDIA6 PHIP PLOD1 POLR2A POLR2B POLR2C POLR2E PPP1CA PRDX1 PRSS3 PSPC1 PTBP1 PYGL RAE1 RAMAC RANBP2 RBM3 RPS27A RTCB RTRAF SAFB SAFB2 SDHA SDHB SEC13 SEC23A SEC23B SEC24B SEC24C SEC31A SFPQ SHMT2 SPIN1 SPINDOC SRBD1 STUB1 SYNCRIP TCP1 TIAL1 TRIM24 TSLIG3A UGGT1 VARS1 VCP VIM VWA8 WDR33 WDR76 WDR82 XRCC5 XRCC6 YBX1 YBX3 YLPM1 ZC3H8 ZNF711
Column: pnas.2318601121.sd02.xlsx-F_Enriched-E2_over_Control_165

Genes (131): ACADSB ADAR ALDH9A1 ANXA11 ANXA2 ANXA7 BCKDK CAMK2D CDK9 CKMT1B CPNE2 CPNE3 CPSF1 CPSF2 CRKL CSTF1 CSTF3 DAZAP1 DCD DCXR DDX1 DDX17 DDX5 DDX6 DHX36 DHX9 DNAJC10 DSG1 DSP ECH1 ECI2 ELAVL1 EWSR1 FECH FUBP1 FUS GEMIN5 GRWD1 H2AC11 H2AC18 H2AC6 H2AX H2AZ1 H2BC18 H2BC3 H3-3B H4C16 HNRNPA0 HNRNPA1 HNRNPA2B1 HNRNPA3 HNRNPAB HNRNPC HNRNPD HNRNPDL HNRNPH1 HNRNPH2 HNRNPR HNRNPU HNRNPUL1 HSPA4 ILF2 ILF3 JUP KHSRP KPNA1 KPNA2 KPNA3 KPNA4 KPNA6 MACROH2A1 MACROH2A2 MAPK1 MAPK3 MAPK9 MCM3 MCM5 MORC4 NONO NXF1 PAICS PARP1 PDIA6 PHIP PLOD1 POLR2A POLR2B POLR2C POLR2E PPP1CA PRSS3 PSPC1 PTBP1 PYGL RAE1 RAMAC RANBP2 RPS27A RTCB RTRAF SAFB SAFB2 SDHA SDHB SEC13 SEC23A SEC23B SEC24B SEC24C SEC31A SFPQ SHMT2 SPIN1 SPINDOC SRBD1 STUB1 SYNCRIP TIAL1 TRIM24 TSLIG3A UGGT1 VARS1 VCP VWA8 WDR5 WDR82 XRCC5 XRCC6 YLPM1 ZC3H8 ZNF711
Column: pnas.2318601121.sd02.xlsx-F_Enriched-E2_over_WDR76_140

Genes (35): ANXA2 CBX1 CCT7 CCT8 CPSF1 CPSF2 DSG1 EWSR1 FUS GAN GRWD1 H2AC11 H2AC6 H2AX H2BC18 H3-3B H3C14 H3C7 ILF3 KPNA4 KPNA6 MACROH2A1 MACROH2A2 POLR2A POLR2B POLR2C POLR2E PPP1CA SAFB2 TCP1 WDR5 WDR76 WDR82 XRCC5 XRCC6
Column: pnas.2318601121.sd02.xlsx-F_Enriched-E2_over_E1_35

Genes (27): ANXA2 CPSF1 CPSF2 DSG1 EWSR1 FUS GRWD1 H2AC11 H2AC6 H2AX H2BC18 H3-3B ILF3 KPNA4 KPNA6 MACROH2A1 MACROH2A2 POLR2A POLR2B POLR2C POLR2E PPP1CA SAFB2 WDR5 WDR82 XRCC5 XRCC6
Column: pnas.2318601121.sd02.xlsx-F_Enriched-E2_over_both_27

Paper: PMC11331135
